Source: Rummagene, which extracts columns of genes from supplementary tables. Genes are given as human symbols even where the study used another organism, and not in the table's order.

Genes (5): ING1, ING2, ING4, ING5, ING3
Column: cancers-11-01817.nxml--ING_Protein
Caption: appears to play a most central role, being essential for embryonic development in mice (**Table 1**)  A summary of the most important ING protein functions from in vitro cell studies and known knockout (KO) phenotypes in mice. Knockouts for ING1, ING2, and ING4 have been reported. Knockouts for ING3 and ING5 have been produced but not yet reported. The ING3 knockout is the only one to prove to be embryonic lethalING1ING2ING3ING4ING5

Paper: PMC6896041
